Paper: PMC8075660
Gene lists read by software from the paper's tables and supplementary files (Rummagene). Names were converted to human gene symbols, whatever the organism studied; row order is not kept.

Column: MI2021-6611085.nxml--Genes
Genes (7): CD80, CCL2, IL18, IL6, GAPDH, IL17A, IL1B
